Gene lists read by software from the paper's tables and supplementary files (Rummagene). Names were converted to human gene symbols, whatever the organism studied; row order is not kept.

Genes (15): IL9, IL15, IL5, IL10, IL11, IL17A, IL13, TNF, IL2, IL7, IL4, CSF1, IL3, IL6, IL18
Column: v1.xml-Table_1-Cytokine

Paper: PMC8126146
